Gene lists read by software from the paper's tables and supplementary files (Rummagene). Names were converted to human gene symbols, whatever the organism studied; row order is not kept.

Genes (470): IL3, TAF7, ERBB2, P2RX4, EDNRB, CCL2, TICAM1, SLC29A1, IL2RB, USP7, F10, LTC4S, CDC42BPG, MCTS1, INPP5J, SLC39A1, BTK, F7, INSR, HYAL1, ADIPOQ, SREBF1, C4A, SERPINE1, IL6, PAX6, NR4A1, CA9, LDLR, FOLR1, CD99, BIRC5, EGFR, CDKN2B, CYP27A1, NOS1, HLA-G, SOD2, ADA, FOS, TH, ITGB2, SLC13A4, CYP3A7, CDK6, GH2, ITGA2, ACVRL1, ASPN, TNFRSF10B, SLC9A2, NF1, POLD1, SOX9, FBLN1, KCNQ3, SOD1, XPC, SOCS1, KRT14, CXCL1, IFNGR1, GCLC, SLC15A1, KLF8, TIMP3, MPO, THBD, NKX2-1, C1QBP, B4GALT1, IGFBP4, CYP3A4, TNF, FPGS, OPRM1, CERS2, CYP7B1, LEP, TPMT, BLMH, HGF, MYCN, FGFBP1, RARA, IVL, STK11, WIF1, APP, PTK6, GSTP1, CAT, CD44, APAF1, SLC4A2, LPL, KLK3, ADAM17, ITGAD, DMRT1, SPN, CCND1, POLE2, ERVW-1, ITGAV, DHCR24, HNF4A, MNDA, CREM, MMRN1, APLNR, TERF2, PADI1, PTGES, DRG2, CFTR, CCN2, TFPI2, ITGB3, SRY, KRT18, KCNQ2, PTEN, VDR, HSD17B11, PTGIR, AREG, ATF2, CD14, STAR, ABCC3, LCAT, SPRY2, ADRA1A, IMPDH2, TYMP, IL2, NFKB1, KRT5, MICA, SLC19A1, MYBL1, NDUFV2, TERT, CDKN1B, UGCG, ITGA5, KIT, TGFB1, ARF6, SLC31A1, HRAS, BACE1, SNRPN, DNASE2, NPY, RECK, DPYSL2, PLAC1, FXR2, HSD17B1, HMGA2, KCTD11, ATP2C1, HCN2, PROM1, OAT, STARD3, PDIA2, TIMP1, GRK2, RPS3A, HAS2, PTTG1, MMP28, KIF2C, NR5A1, HBZ, MME, WT1, PPP2R2B, PSEN1, CYP3A5, FGFR1, RGN, PTHLH, CSNK2A1, CD28, MYC, AR, C4B, TK1, BAX, HTT, EPO, FES, PDHA1, PLAU, ALOX15B, H4C14, ADAM10, DNMT1, ATP2A2, SIRT1, ADH6, FBN1, TNFSF14, B4GALT5, ATM, CDKN2A, BCL2, AMACR, MACROD1, CETP, MUC5AC, CCK, BSG, EGF, LDHC, SLC25A20, GRIN1, LDHA, TNC, UGT2B15, CXCL5, CREB1, ADRB3, COMP, FBP1, SPP1, VIM, MGMT, UBC, DBF4, TGM4, OXTR, ADAM23, CAV1, MIF, PDE6A, GFER, ACO1, CDH2, ME1, PLAT, EPOR, RECQL4, COL18A1, ISG20, BACE2, MET, CYP1B1, CTSB, IL10, PCK1, DNMT3B, MYBL2, AGT, MTA1, SNAP25, BRCA1, TF, ESR1, UGDH, IRS2, FUT4, VEGFA, TNFSF10, F3, KDR, KRT19, TNNI3, HOXB7, CHST4, SCT, SLC19A3, SNAPC1, EGR1, RETN, LTF, LRP5, CXCL14, MAT2A, CDK4, ICAM1, YY1, FABP6, CENPH, DDB1, SOX3, PADI3, CES1, CDH3, PON1, TGFA, HSD11B2, ENG, ALOX12, GIPR, GDF5, PELO, GJA1, TIMP2, ABCC1, GDA, DDB2, IGF1R, PDGFB, TBX21, SYP, CD151, SCNN1B, CHRNB4, TINF2, IGFBP3, SKP2, POR, PTGS2, ATP2A3, UGT1A4, ACAN, MUC2, HSD3B1, BDKRB1, DCK, TMPO, CXADR, CBS, ELMO3, PSIP1, HCN4, SIGIRR, KRT16, COL1A1, NFKB2, CDKN1A, ABCA1, SMPD1, DNMT3A, EAPP, KISS1, KCNH2, RELA, SRC, FGFR3, APEX1, PPL, HPR, CASP3, F2R, PRNP, E2F1, SGPL1, SLC39A8, CD163, ABCG2, ST6GAL1, RORA, FOXM1, COL2A1, PTN, PRM1, CD83, AHR, TYMS, SERPINB5, ITGAX, NOL7, NOS3, CHI3L1, LMO4, SLC7A5, NT5E, GAST, XIAP, LAMA1, IGFBP1, MAT2B, CIC, CCL5, TCN2, PRSS50, CYP17A1, PGLYRP2, PLAA, CCND2, AGTR1, SP3, ALOX5, SLC5A8, LOXL4, HTR1A, COL7A1, MPG, APOA1, FMR1, MMP2, GPR39, HMGA1, EZR, IGF2, CD2AP, APOC3, VAMP2, ODC1, LYZ, NQO2, ABCB8, ABCB1, SMARCA1, TGFBR2, ID4, ELF4, SQSTM1, POLD2, MDM2, GM2A, SLC19A2, CENPW, CYP19A1, WRN, SCTR, CBFB, HDAC4, PDE6B, P4HA1, CYP2F1, PDGFC, CLDN3, CTSL, BAG2, FGL2, MICB, APOE, FASLG, MAOB, SLC3A2, MMP9, LSP1, CHGA, CRMP1, UTRN, GSPT1, NDUFV1, PHGDH, IRF5, PGR, PLAUR, TBXA2R, COL11A2, MMP11, CYP7A1, HBEGF, MUC4, RASSF1, MUC6, ADRA2B, CD1D, ADGRE5, HSD17B2, MMP14, TLR2, PNOC, LTBP4, CCNA2, BRD7, PRKCE, WAS, GATA3, FAS
Column: peerj-13-18820-s001.xls-SP1-Target

Genes (9): MAT2A, MMP9, PAPSS2, DNMT3A, DNMT3B, HSD17B2, TRA, CEACAM1, CD14
Column: peerj-13-18820-s001.xls-SP2-Target

Genes (112): COL1A1, HBEGF, CA9, FBLN1, LPL, CCND1, HSD17B2, YY1, SOCS3, SOX18, DNMT3B, CFTR, ITGA2, DNMT3A, ATP2A2, IGFBP3, ID4, MYCN, MICB, NOX4, CTSB, CYP2F1, ABCA1, CDKN1A, BPI, KDR, COL11A2, CYP46A1, FGFR3, KLK3, MAT2A, CYP3A5, CHRNB4, SLC9A2, CYP17A1, CNMD, CDKN2B, VEGFA, RECK, TPMT, SLC1A3, CYP27A1, TGM4, COL2A1, RASSF1, UTRN, RORA, TIMP1, PLAT, DMRT1, FOXP3, CDKN2A, ETF1, ITGAV, RELA, HGF, BTK, CBS, MMP2, DNASE2, PLAUR, TFF1, HOXB7, MSH6, F2R, NFKB1, TRA, CD2AP, HDAC4, SCT, SLC19A3, CETP, MUC2, CENPH, BIRC5, PADI1, EAPP, ACE, ALOX12, TFF2, SCTR, CD83, MUC4, AGTR1, CD14, CTSL, ITGAD, UBC, NOS3, LAMA1, LTC4S, CYP3A7, NKX2-1, IGFBP1, ADGRE5, HMGA2, FBP1, TYMP, PADI3, ALPL, GDF5, MAOB, LCAT, TIMP2, TCN2, MUC6, OPRM1, ERBB2, BSG, CDH2, GIPR, IGFBP4
Column: peerj-13-18820-s001.xls-SP3-Target

Genes (11): ASS1, CCND1, FGFR3, RELA, NFKB1, ERBB2, KDR, PDE6B, YY1, BIRC5, MAOB
Column: peerj-13-18820-s001.xls-SP4-Target

Paper: PMC11756367
